Paper: PMC7455498 (part 2 of 2)
Gene lists read by software from the paper's tables and supplementary files (Rummagene). Names were converted to human gene symbols, whatever the organism studied; row order is not kept.

Column: aaz5894_Table_S4.xlsx-vascul_develop_genes-upregul-overlapped_upregulated_genes_to_vasculature_development
Caption: aaz5894_Table_S4.xlsx
Genes (192): ACVR1, ACVRL1, ADAM12, ADAM15, ADAMTS1, ADAMTS9, ADD1, AGGF1, ALDH1A2, ANGPT1, ANGPTL4, AP2B1, APLNR, APOB, APOLD1, AQP1, B9D1, BAX, BCAS3, BECN1, BMPER, BRCA1, BTG1, C3, CARD10, CCL2, CCL5, CDH13, CDH5, CEACAM1, CFLAR, CITED1, CLEC14A, COL18A1, COL1A2, COL3A1, COL4A4, COL5A1, COL8A1, COL8A2, CRIPTO, CTH, CTSH, CUL7, CX3CL1, CYSLTR2, DAB2IP, DCN, DCTN5, DLL4, DYNC2H1, E2F8, ECM1, ECSCR, EFEMP2, EFNA1, EFNA3, EFNB2, EGF, ELK3, EMILIN1, EMP2, ENPP2, EPAS1, EPHB4, EPOR, ERAP1, FBXW7, FGF2, FLT4, FN1, FOXC1, FOXC2, FUZ, GJA4, GJA5, GTF2I, HEG1, HES1, HEY1, HGF, HIF3A, HPSE, HS6ST1, HSPB1, HSPG2, HTATIP2, HYAL1, ID1, IGF2, IL10, IL1A, IMMP2L, ISL1, ITGAX, ITGB1, ITGB2, JAG1, JUNB, KAT6A, KLF2, LEPR, LGALS3, LGALS8, LOXL2, LRG1, LRP5, LTBP1, LYL1, MDK, MIA3, MMP2, MMRN2, MYH10, NEDD4, NFATC1, NOTCH4, NR2F2, NTRK1, PCNT, PCSK5, PDCD4, PDE3B, PDGFRB, PECAM1, PIK3CA, PIK3R3, PKD2, PLCD1, PLCD3, PLXDC1, PLXND1, PPIH, PPP1R16B, PRCP, PRICKLE1, PRRX2, PSEN1, PTGIS, PTK7, PTPRB, PTPRJ, PTPRM, RAMP2, RAP1A, RASA1, RASIP1, RECK, RHOA, RHOJ, ROM1, RRAS, RSPO3, RXRA, S1PR1, SEC24B, SEMA4A, SEMA6A, SETD2, SGCB, SGPL1, SHB, SLIT2, SMAD6, SMARCA2, SMO, SOD2, SP1, SPARC, SRPK2, SRPX2, STAT1, STIM1, SULF1, SYK, SYNJ2BP, TAB1, TEAD2, TEK, TGFBR3, THSD7A, THY1, TMEM231, TNFAIP2, TNFSF12, TSPAN12, VEGFC, WARS1, YAP1, ZC3H12A, ZFP36L1, ZMIZ1

Column: aaz5894_Table_S4.xlsx-vascul_develop_genes-downregu-α1_RGDS-downregulated_gene_to_vasculature_development
Caption: aaz5894_Table_S4.xlsx
Genes (305): ABCC8, ABL1, ACVR2B, ADAM8, ADAMTS6, ADIPOR2, ADM, ADM2, ADRB2, ADTRP, AGO2, AGT, AHR, AIMP1, AKT1, AMOTL2, ANG, ANGPT2, ANGPT4, ANGPTL3, ANGPTL6, ANP32B, ANPEP, ANXA1, ANXA2, ANXA3, APLN, ARHGAP22, ARHGAP24, ARHGEF15, ATP5F1B, BAK1, BMP4, BMP7, BMPR1A, BRPF1, C1GALT1, C5AR1, CAMP, CAV1, CCBE1, CCL24, CD160, CD34, CD36, CDC42, CELA1, CHRNA7, CITED2, CLIC4, COL1A1, COL4A3, COMP, CRHR2, CRKL, CSPG4, CXCL12, CXCR3, CXCR4, CYBB, CYP1B1, CYSLTR1, DDAH1, DDIT3, DHCR7, DLL1, DLX3, DNM2, DNMT1, DYSF, E2F2, E2F7, EDN1, EGFL7, EGR1, EGR3, EIF2AK3, ENG, ENPEP, EPHA1, EPHA2, EPHB3, EPN1, EPN2, EREG, ERRFI1, ESM1, ETV2, EYA1, F3, FGF18, FGF6, FGF8, FGFR1, FGFR2, FLCN, FLNA, FLVCR1, FOLR1, FOSL1, FOXH1, FOXJ2, FOXM1, FOXO1, FZD4, FZD8, GAB1, GATA2, GATA4, GATA6, GATAD2A, GBX2, GGNBP2, GHRL, GHSR, GJA1, GJC1, GLMN, GLUL, GPX1, GREM1, HAND1, HAS2, HBEGF, HDAC7, HDAC9, HGS, HHEX, HHIP, HIPK2, HK2, HMGA2, HMGB1, HMOX1, HOXA1, HOXA13, HOXA5, HRG, IFT88, IGF1, IHH, ITGA7, ITGB1BP1, ITGB8, JAK1, JAM3, JMJD6, JMJD8, JUN, KCTD10, KDR, KIF7, KLF4, KLF5, KRIT1, LAMA1, LAMA4, LDLR, LEF1, LEMD3, LIF, LLGL2, LRP2, LUZP1, MAPK1, MAPK7, MCAM, MDM2, MEF2C, MEIS1, MEOX2, MESP1, MTDH, MYH9, MYLK, MYO18B, MYO1E, MYOCD, NAA15, NCOA6, NDNF, NDP, NDST1, NFATC2, NFATC3, NFATC4, NFE2, NFE2L2, NGFR, NKX2-5, NODAL, NOG, NOS3, NOX1, NR4A1, NRAS, NRP1, NRXN3, NSDHL, NTRK2, NUCLEOLIN, NUS1, OPTC, OTULIN, PAK4, PAX6, PAXIP1, PDCD10, PDCD6, PDCL3, PDE2A, PDGFA, PDGFB, PDGFD, PDGFRA, PDPK1, PF4, PGF, PGK1, PIK3CG, PITX2, PKD1, PKM, PKNOX1, PLCG1, PLK2, PNPLA6, PPP3R1, PRDM1, PRKCA, PRKCB, PRKD1, PROK1, PROX2, PRRX1, PTGER4, PTGS2, RAMP1, RAPGEF1, RAPGEF3, RBM15, RGCC, RHOB, RIC8A, RNH1, ROBO2, ROBO4, RORA, RTN4, RUNX1, S100A1, SASH1, SEMA3E, SEMA5A, SERPINB7, SERPINF1, SERPINF2, SHH, SIRT1, SIRT6, SIX1, SLC4A7, SMAD7, SMARCA4, SOS1, SOX17, SOX18, SPHK1, SPHK2, SPINT1, SPRY2, SRF, STAB1, STARD13, STK11, STRA6, TAL1, TBX1, TBX2, TBX20, TBX3, TBXT, TCF4, TGFB2, TGFBR2, THBS1, TIPARP, TMED2, TMEM100, TNFRSF12A, TNFSF4, TNMD, TNNI3, VANGL2, VAV2, VEGFA, VEZF1, WNT11, WNT4, WNT5A, WNT7B, XBP1, XDH, ZBTB14, ZFAND5

Column: aaz5894_Table_S4.xlsx-vascul_develop_genes-downregu-Matrigel_RGDS-downregulated_gene_to_vasculature_development
Caption: aaz5894_Table_S4.xlsx
Genes (304): ABL1, ACE, ACVR2B, ADAMTS6, ADM, ADM2, ADTRP, AIMP1, AKT1, AKT3, AMOT, AMOTL1, AMOTL2, ANG, ANGPT2, ANKRD17, ANP32B, ANPEP, ANTXR1, APLN, APOE, ARHGAP22, ARHGAP24, ARHGEF15, ARID1A, ARID2, ATF2, ATP5F1B, ATP7A, B4GALT1, BAK1, BMP7, BMPR2, BRPF1, C5AR1, CALCRL, CASP8, CCM2, CD34, CD40, CDH2, CHD7, CHM, CIB1, CITED2, CLIC4, CNTRL, COL23A1, COL4A1, COL4A2, CREB3L1, CRKL, CSPG4, CTNNB1, CXCR4, CYP1B1, DDAH1, DHCR7, DICER1, DNM2, DNMT1, DYSF, E2F7, EDN1, EDNRA, EGLN1, EIF2AK3, ENG, EPHA1, EPHA2, EPHB1, EPHB2, EPN1, EPN2, EREG, ESM1, ETS1, ETV2, EYA1, F3, FBXW8, FGFR1, FKBPL, FLNA, FLT1, FLVCR1, FMNL3, FOSL1, FOXF1, FOXH1, FOXJ2, FOXM1, FOXO1, FOXO4, FZD4, FZD5, FZD8, GAB1, GATA2, GATA4, GATAD2A, GBX2, GGNBP2, GJC1, GLI3, GNA13, GPC3, GPR4, GPX1, GREM1, GRN, HAND2, HBEGF, HDAC5, HDAC7, HDAC9, HECTD1, HEY2, HGS, HIF1A, HIPK2, HK2, HMGA2, HMGB1, HMOX1, HOXA1, HPGD, HSPB6, IGF1, IL18, ISM1, ITGA5, ITGA7, ITGAV, ITGB3, JAK1, JAM3, JMJD6, JMJD8, JUN, JUP, KCTD10, KDR, KIT, LAMA1, LAMA4, LDLR, LEMD3, LIF, LLGL2, LOX, LRP1, LUZP1, MAP2K1, MAP2K5, MAP3K3, MAP3K7, MAPK1, MAPK14, MCAM, MDM2, MECP2, MED1, MEF2C, MEGF8, MEIS1, MFGE8, MIB1, MMP19, MMP9, MYH9, MYLK, MYO1E, NAA15, NCOA6, NDST1, NF1, NFATC3, NFE2L2, NOG, NOTCH2, NOTCH3, NPRL3, NRARP, NRAS, NRP1, NRP2, NSDHL, NUS1, PARVA, PAX6, PAXIP1, PBRM1, PDCL3, PDGFA, PDGFB, PDGFRA, PDPK1, PDPN, PGF, PGK1, PIK3C2A, PIK3CB, PIK3CG, PIK3R2, PKNOX1, PLAU, PML, POFUT1, PPARG, PPP3CB, PPP3R1, PRDM1, PRKCB, PRKD2, PRKX, PROX1, PTEN, PTK2, PTK2B, PTN, PTPN14, PXN, RAPGEF1, RAPGEF2, RBM15, RBPJ, RGCC, RHOB, RIC8A, RNF213, ROBO1, ROBO2, ROBO4, ROCK1, ROCK2, RTN4, RUNX1, SASH1, SCG2, SEMA3E, SEMA5A, SERPINE1, SHC1, SIRT1, SIRT6, SLC4A7, SMAD1, SMAD5, SMARCA4, SNX17, SOCS3, SOX17, SOX18, SOX4, SPHK1, SPHK2, SPRED1, SPRY2, SRF, STAT3, STK11, STK4, SUFU, TAL1, TBX1, TBX3, TBXA2R, TCF4, TCF7L2, TGFA, TGFB1, TGFB2, TGFBR1, TGFBR2, THBS1, THBS2, TIE1, TIPARP, TLR3, TMED2, TMEM204, TNFRSF12A, TNFRSF1A, TNFSF4, TREX1, UBP1, UNC5B, VANGL2, VASH1, VASH2, VAV2, VAV3, VEGFB, VEZF1, VHL, WARS2, WASF2, WNT11, WNT5A, WT1, XBP1, ZFAND5, ZFPM2

Column: aaz5894_Table_S4.xlsx-vascul_develop_genes-downregu-overlapped_downregulated_genes_to_vasculature_development
Caption: aaz5894_Table_S4.xlsx
Genes (165): ABL1, ACVR2B, ADAMTS6, ADM, ADM2, ADTRP, AIMP1, AKT1, AMOTL2, ANG, ANGPT2, ANP32B, ANPEP, APLN, ARHGAP22, ARHGAP24, ARHGEF15, ATP5F1B, BAK1, BMP7, BRPF1, C5AR1, CD34, CITED2, CLIC4, CRKL, CSPG4, CXCR4, CYP1B1, DDAH1, DHCR7, DNM2, DNMT1, DYSF, E2F7, EDN1, EIF2AK3, ENG, EPHA1, EPHA2, EPN1, EPN2, EREG, ESM1, ETV2, EYA1, F3, FGFR1, FLNA, FLVCR1, FOSL1, FOXH1, FOXJ2, FOXM1, FOXO1, FZD4, FZD8, GAB1, GATA2, GATA4, GATAD2A, GBX2, GGNBP2, GJC1, GPX1, GREM1, HBEGF, HDAC7, HDAC9, HGS, HIPK2, HK2, HMGA2, HMGB1, HMOX1, HOXA1, IGF1, ITGA7, JAK1, JAM3, JMJD6, JMJD8, JUN, KCTD10, KDR, LAMA1, LAMA4, LDLR, LEMD3, LIF, LLGL2, LUZP1, MAPK1, MCAM, MDM2, MEF2C, MEIS1, MYH9, MYLK, MYO1E, NAA15, NCOA6, NDST1, NFATC3, NFE2L2, NOG, NRAS, NRP1, NSDHL, NUS1, PAX6, PAXIP1, PDCL3, PDGFA, PDGFB, PDGFRA, PDPK1, PGF, PGK1, PIK3CG, PKNOX1, PPP3R1, PRDM1, PRKCB, RAPGEF1, RBM15, RGCC, RHOB, RIC8A, ROBO2, ROBO4, RTN4, RUNX1, SASH1, SEMA3E, SEMA5A, SIRT1, SIRT6, SLC4A7, SMARCA4, SOX17, SOX18, SPHK1, SPHK2, SPRY2, SRF, STK11, TAL1, TBX1, TBX3, TCF4, TGFB2, TGFBR2, THBS1, TIPARP, TMED2, TNFRSF12A, TNFSF4, VANGL2, VAV2, VEZF1, WNT11, WNT5A, XBP1, ZFAND5

Column: aaz5894_Table_S4.xlsx-angiogenesis_genes-upregul-α1_RGDS-upregulated_gene_to_angiogenesis
Caption: aaz5894_Table_S4.xlsx
Genes (237): ACE, ACVR1, ACVRL1, ADAM12, ADAM15, ADAMTS1, ADAMTS9, ADD1, ADORA2B, ADRA2B, AGGF1, AKT3, AMOT, ANGPT1, ANGPTL4, APLNR, APOLD1, AQP1, ATF2, B4GALT1, BCAS3, BECN1, BMPER, BRCA1, BTG1, C3, C3AR1, CALCRL, CARD10, CASP8, CCL2, CCL5, CCR2, CD40, CDH13, CDH5, CEACAM1, CIB1, CLEC14A, CMA1, COL18A1, COL23A1, COL4A1, COL4A2, COL4A4, COL8A1, COL8A2, CREB3L1, CRIPTO, CTNNB1, CTSH, CX3CL1, CXCL10, CYSLTR2, DAB2IP, DCN, DICER1, DLL4, E2F8, ECM1, ECSCR, EDNRA, EFNA1, EFNA3, EFNB2, EGF, EGLN1, ELK3, EMILIN1, EMP2, ENPP2, EPAS1, EPHB1, EPHB2, EPHB4, EPO, ERAP1, ETS1, FAP, FBXW7, FGF2, FGF9, FGFR4, FKBPL, FLT1, FLT4, FMNL3, FN1, FOXC1, FOXC2, FOXO4, FZD5, GNA13, GPLD1, GPR4, GTF2I, HDAC5, HGF, HIF1A, HIF3A, HPSE, HS6ST1, HSPB1, HSPB6, HSPG2, HTATIP2, HYAL1, ID1, IGF2, IL18, IL1A, IL1B, ISL1, ISM1, ITGA5, ITGAV, ITGB1, ITGB2, ITGB3, JUP, KLF2, LEPR, LGALS3, LOXL2, LRG1, MAP2K5, MAP3K3, MAP3K7, MAPK14, MECP2, MED1, MFGE8, MIA3, MMP19, MMP2, MMP9, MMRN2, NF1, NOTCH1, NOTCH4, NRARP, NRP2, NRXN1, NTRK1, PARVA, PDE3B, PDGFRB, PECAM1, PF4, PIK3C2A, PIK3CA, PIK3CB, PIK3R2, PIK3R3, PLAU, PLCD1, PLCD3, PLXDC1, PLXND1, PML, POFUT1, PPARG, PPP1R16B, PRCP, PRKD2, PRKX, PTEN, PTGIS, PTK2, PTK2B, PTN, PTPRB, PTPRM, PXN, RAMP2, RASIP1, RBPJ, RECK, RHOA, RHOJ, RNF213, ROBO1, ROCK1, ROCK2, RRAS, RSPO3, RXRA, S1PR1, SCG2, SEMA3E, SEMA4A, SEMA6A, SERPINE1, SETD2, SHB, SHC1, SHH, SLIT2, SMAD1, SMAD5, SMOC2, SP1, SPARC, SPRED1, SRPK2, SRPX2, STAT1, STAT3, STIM1, STK4, SULF1, SYK, SYNJ2BP, TBXA2R, TEK, TGFA, TGFBR1, THBS2, THSD7A, THY1, TIE1, TLR3, TNFAIP2, TNFRSF1A, TNFSF12, TSPAN12, UBP1, UNC5B, VASH1, VASH2, VAV3, VEGFB, VEGFC, VHL, WARS1, WASF2, ZC3H12A

Column: aaz5894_Table_S4.xlsx-angiogenesis_genes-upregul-Matrigel_RGDS-upregulated_gene_to_angiogenesis
Caption: aaz5894_Table_S4.xlsx
Genes (181): ACVR1, ACVRL1, ADAM12, ADAM15, ADAMTS1, ADAMTS9, ADD1, ADIPOR2, ADORA2B, ADRB2, AGGF1, AHR, ANGPT1, ANGPTL4, ANGPTL6, ANXA1, ANXA2, ANXA3, APLNR, APOLD1, AQP1, BCAS3, BECN1, BMP4, BMPER, BRCA1, C1GALT1, C3, CARD10, CAV1, CCBE1, CCL2, CCL5, CD36, CDC42, CDH13, CDH5, CEACAM1, CHRNA7, CLEC14A, COL18A1, COL8A1, COL8A2, CRIPTO, CTSH, CX3CL1, CXCL12, CXCR2, DAB2IP, DCN, DLL1, DLL4, E2F8, ECM1, ECSCR, EFNA1, EFNA3, EFNB2, EGF, EGFL7, EGR3, ELK3, EMILIN1, EMP2, ENPP2, EPAS1, EPHB4, ERAP1, FBXW7, FGF2, FGFR2, FLCN, FLT4, FN1, FOXC1, FOXC2, GATA6, GTF2I, HGF, HHEX, HHIP, HIF3A, HOXA5, HPSE, HS6ST1, HSPB1, HSPG2, HTATIP2, HYAL1, ID1, IGF2, IL1A, ITGB1, ITGB1BP1, ITGB2, ITGB8, KLF2, KLF4, KLF5, KRIT1, LEPR, LGALS3, LOXL2, LRG1, MAPK7, MECP2, MEOX2, MIA3, MMRN2, MTDH, NFATC4, NGFR, NOS3, NOTCH1, NOTCH4, NR4A1, PAK4, PDCD10, PDCD6, PDE3B, PDGFRB, PECAM1, PF4, PIK3CA, PIK3R3, PITX2, PLCD1, PLCD3, PLCG1, PLK2, PLXDC1, PLXND1, PNPLA6, PPP1R16B, PRCP, PRKCA, PRKCB, PRKD1, PTGIS, PTGS2, PTPRB, PTPRM, RAMP2, RAPGEF3, RASIP1, RECK, RHOA, RHOJ, RNH1, RORA, RRAS, RSPO3, RXRA, S1PR1, SEMA6A, SETD2, SHB, SLIT2, SP1, SPARC, SRPK2, SRPX2, STAB1, STARD13, STAT1, STIM1, SULF1, SYK, SYNJ2BP, TEK, THSD7A, THY1, TMEM100, TNFAIP2, TNFSF12, TSPAN12, VEGFA, VEGFC, WARS1, WNT7B, ZC3H12A

Column: aaz5894_Table_S4.xlsx-angiogenesis_genes-upregul-overlapped_upregulated_angiogenic_genes
Caption: aaz5894_Table_S4.xlsx
Genes (125): ACVR1, ACVRL1, ADAM12, ADAM15, ADAMTS1, ADAMTS9, ADD1, ADORA2B, AGGF1, ANGPT1, ANGPTL4, APLNR, APOLD1, AQP1, BCAS3, BECN1, BMPER, BRCA1, C3, CARD10, CCL2, CCL5, CDH13, CDH5, CEACAM1, CLEC14A, COL18A1, COL8A1, COL8A2, CRIPTO, CTSH, CX3CL1, DAB2IP, DCN, DLL4, E2F8, ECM1, ECSCR, EFNA1, EFNA3, EFNB2, EGF, ELK3, EMILIN1, EMP2, ENPP2, EPAS1, EPHB4, ERAP1, FBXW7, FGF2, FLT4, FN1, FOXC1, FOXC2, GTF2I, HGF, HIF3A, HPSE, HS6ST1, HSPB1, HSPG2, HTATIP2, HYAL1, ID1, IGF2, IL1A, ITGB1, ITGB2, KLF2, LEPR, LGALS3, LOXL2, LRG1, MECP2, MIA3, MMRN2, NOTCH1, NOTCH4, PDE3B, PDGFRB, PECAM1, PF4, PIK3CA, PIK3R3, PLCD1, PLCD3, PLXDC1, PLXND1, PPP1R16B, PRCP, PTGIS, PTPRB, PTPRM, RAMP2, RASIP1, RECK, RHOA, RHOJ, RRAS, RSPO3, RXRA, S1PR1, SEMA6A, SETD2, SHB, SLIT2, SP1, SPARC, SRPK2, SRPX2, STAT1, STIM1, SULF1, SYK, SYNJ2BP, TEK, THSD7A, THY1, TNFAIP2, TNFSF12, TSPAN12, VEGFC, WARS1, ZC3H12A

Column: aaz5894_Table_S4.xlsx-angiogenesis_genes-downregul-α1_RGDS-downregulated_gene_to_angiogenesis
Caption: aaz5894_Table_S4.xlsx
Genes (196): ABL1, ADAM8, ADIPOR2, ADM, ADM2, ADRB2, ADTRP, AGT, AHR, AIMP1, AKT1, ANG, ANGPT2, ANGPTL6, ANPEP, ANXA1, ANXA2, ANXA3, APLN, ARHGAP22, ARHGAP24, ATP5F1B, BMP4, C1GALT1, C5AR1, CAV1, CCBE1, CCL24, CCN1, CCN2, CCN6, CD34, CD36, CDC42, CHRNA7, CLIC4, COL4A3, CRHR2, CSPG4, CX3CR1, CXCL12, CXCR3, CXCR4, CYP1B1, DDAH1, DLL1, DYSF, E2F2, E2F7, EDN1, EGFL7, EGR3, EIF2AK3, ENG, ENPEP, EPGN, EPHA1, EPHA2, EPHB3, EPN1, EPN2, EREG, ESM1, F3, FGF1, FGF18, FGF8, FGFR1, FGFR2, FLCN, FLNA, FOXJ2, FZD8, GAB1, GATA2, GATA6, GBX2, GHRL, GHSR, GPX1, GREM1, HAND1, HBEGF, HDAC7, HDAC9, HGS, HHEX, HHIP, HIPK2, HK2, HMGA2, HMGB1, HMOX1, HOXA5, HRG, IHH, IL10, ITGB1BP1, ITGB8, JAK1, JAM3, JMJD6, JUN, KCTD10, KDR, KLF4, KLF5, KRIT1, LEF1, LEMD3, LIF, MAPK7, MCAM, MEIS1, MEOX2, MTDH, MYH9, NAA15, NDNF, NFATC3, NFATC4, NFE2L2, NGFR, NODAL, NOS3, NOX1, NR2E1, NR4A1, NRAS, NRP1, NRXN3, NUCLEOLIN, NUS1, OPTC, PAK4, PDCD10, PDCD6, PDCL3, PDGFA, PDGFRA, PDPK1, PGF, PGK1, PIK3CG, PITX2, PKNOX1, PLCG1, PLK2, PNPLA6, PPP3R1, PRKCA, PRKCB, PRKD1, PROK1, PTGS2, RAMP1, RAPGEF3, RBM15, RGCC, RHOB, RNH1, ROBO4, RORA, RTN4, RUNX1, S100A1, SASH1, SEMA5A, SERPINF1, SIRT1, SIRT6, SOX17, SOX18, SPHK1, SPRY2, SRF, STAB1, STARD13, TAL1, TBX1, TBX20, TCF4, TGFB2, TGFBR2, THBS1, THBS4, TMEM100, TNFRSF12A, UTS2, VANGL2, VAV2, VEGFA, VEZF1, WNT5A, WNT7B, XBP1

Column: aaz5894_Table_S4.xlsx-angiogenesis_genes-downregul-Matrigel_RGDS-downregulated_gene_to_angiogenesis
Caption: aaz5894_Table_S4.xlsx
Genes (196): ABL1, ACE, ADM, ADM2, ADTRP, AIMP1, AKT1, AKT3, AMOT, ANG, ANGPT2, ANPEP, APLN, ARHGAP22, ARHGAP24, ATF2, ATP5F1B, B4GALT1, BTG1, CALCRL, CASP8, CCN1, CCN2, CD34, CD40, CIB1, CLIC4, COL23A1, COL4A1, COL4A2, CREB3L1, CSPG4, CTNNB1, CXCR4, CYP1B1, DDAH1, DICER1, DYSF, E2F2, E2F7, EDN1, EGLN1, EIF2AK3, ENG, EPHA1, EPHA2, EPHB1, EPHB2, EPN1, EPN2, EREG, ESM1, ETS1, F3, FGFR1, FGFR4, FKBPL, FLNA, FLT1, FMNL3, FOXJ2, FOXO4, FZD5, FZD8, GAB1, GATA2, GATA4, GBX2, GNA13, GPR4, GPX1, GREM1, HAND2, HBEGF, HDAC5, HDAC7, HDAC9, HGS, HIF1A, HIPK2, HK2, HMGA2, HMGB1, HMOX1, HSPB6, ITGA5, ITGAV, ITGB3, JAK1, JAM3, JMJD6, JUN, JUP, KCTD10, KDR, LEMD3, LIF, MAP2K5, MAP3K3, MAP3K7, MAPK14, MCAM, MED1, MEIS1, MFGE8, MMP19, MMP2, MMP9, MYH9, NAA15, NF1, NFATC3, NFE2L2, NRARP, NRAS, NRP1, NRP2, NUCLEOLIN, NUS1, PARVA, PDCL3, PDGFA, PDGFRA, PDPK1, PGF, PGK1, PIK3C2A, PIK3CB, PIK3CG, PIK3R2, PKNOX1, PLAU, PML, POFUT1, PPARG, PPP3R1, PRKD2, PRKX, PTEN, PTK2, PTK2B, PTN, PXN, RBM15, RBPJ, RGCC, RHOB, RNF213, ROBO1, ROBO4, ROCK1, ROCK2, RTN4, RUNX1, SASH1, SEMA5A, SERPINE1, SHC1, SIRT1, SIRT6, SMAD1, SMAD5, SOX17, SOX18, SPHK1, SPRED1, SPRY2, SRF, STAT3, STK4, TAL1, TBXA2R, TCF4, TGFA, TGFB2, TGFBR1, TGFBR2, THBS1, THBS2, TIE1, TLR3, TNFRSF12A, TNFRSF1A, UBP1, UNC5B, VANGL2, VASH1, VASH2, VAV2, VAV3, VEGFB, VEZF1, VHL, WASF2, WNT5A, XBP1

Column: aaz5894_Table_S4.xlsx-angiogenesis_genes-downregul-overlapped_downregulated_angiogenic_genes
Caption: aaz5894_Table_S4.xlsx
Genes (105): ABL1, ADM, ADM2, ADTRP, AIMP1, AKT1, ANG, ANGPT2, ANPEP, APLN, ARHGAP22, ARHGAP24, ATP5F1B, CCN1, CCN2, CD34, CLIC4, CSPG4, CXCR4, CYP1B1, DDAH1, DYSF, E2F2, E2F7, EDN1, EIF2AK3, ENG, EPHA1, EPHA2, EPN1, EPN2, EREG, ESM1, F3, FGFR1, FLNA, FOXJ2, FZD8, GAB1, GATA2, GBX2, GPX1, GREM1, HBEGF, HDAC7, HDAC9, HGS, HIPK2, HK2, HMGA2, HMGB1, HMOX1, JAK1, JAM3, JMJD6, JUN, KCTD10, KDR, LEMD3, LIF, MCAM, MEIS1, MYH9, NAA15, NFATC3, NFE2L2, NRAS, NRP1, NUCLEOLIN, NUS1, PDCL3, PDGFA, PDGFRA, PDPK1, PGF, PGK1, PIK3CG, PKNOX1, PPP3R1, RBM15, RGCC, RHOB, ROBO4, RTN4, RUNX1, SASH1, SEMA5A, SIRT1, SIRT6, SOX17, SOX18, SPHK1, SPRY2, SRF, TAL1, TCF4, TGFB2, TGFBR2, THBS1, TNFRSF12A, VANGL2, VAV2, VEZF1, WNT5A, XBP1

Column: aaz5894_Table_S4.xlsx-vasculogenesis_genes-upregul-α1_RGDS-upregulated_gene_to_vasculogenesis
Caption: aaz5894_Table_S4.xlsx
Genes (46): ACKR3, AMOT, ANGPT1, APLNR, ASB4, CCM2, CEACAM1, CITED1, CRIPTO, CTNNB1, CUL7, EMP2, EPO, EPOR, FBXW7, FGF1, FGF9, FOXF1, HEG1, HEY1, HEY2, JUNB, PBRM1, PDGFRB, PROK2, PTK2, PTPRJ, RAMP2, RAP1A, RAPGEF2, RASIP1, SETD2, SGPL1, SMO, SPRED1, TEAD2, TEK, TGFB1, TGFBR3, TIE1, WARS2, WT1, YAP1, ZFP36L1, ZFPM2, ZMIZ1

Column: aaz5894_Table_S4.xlsx-vasculogenesis_genes-upregul-Matrigel_RGDS-upregulated_gene_to_vasculogenesis
Caption: aaz5894_Table_S4.xlsx
Genes (39): ANGPT1, APLNR, CAV1, CEACAM1, CITED1, CRIPTO, CUL7, EMP2, EPOR, FBXW7, FGFR2, GLMN, HAS2, HEG1, HEY1, HHEX, HOXA13, ITGB8, JUNB, NKX2-5, NOTCH1, PDGFRB, PITX2, PTPRJ, RAMP2, RAP1A, RASIP1, SETD2, SGPL1, SMO, TBXT, TEAD2, TEK, TGFBR3, TMEM100, WNT7B, YAP1, ZFP36L1, ZMIZ1

Column: aaz5894_Table_S4.xlsx-vasculogenesis_genes-upregul-overlapped_upregulated_genes_to_vasculogenesis
Caption: aaz5894_Table_S4.xlsx
Genes (23): CITED1, CRIPTO, CUL7, EMP2, EPOR, FBXW7, HEG1, HEY1, JUNB, PDGFRB, PTPRJ, RAMP2, RAP1A, RASIP1, SETD2, SGPL1, SMO, TEAD2, TEK, TGFBR3, YAP1, ZFP36L1, ZMIZ1

Column: aaz5894_Table_S4.xlsx-vasculogenesis_genes-downregu-α1_RGDS-downregulated_gene_to_angiogenesis
Caption: aaz5894_Table_S4.xlsx
Genes (40): ADM, BRPF1, CAV1, CD34, CITED2, ENG, EPHA2, FGFR1, FGFR2, FOXM1, FZD4, GATA4, GJC1, GLMN, HAS2, HDAC7, HHEX, HOXA13, ITGB8, KDR, MYO18B, MYO1E, MYOCD, NKX2-5, NRP1, NTRK2, PAXIP1, PITX2, RTN4, SHH, SMARCA4, SOX17, SOX18, TBXT, TGFBR2, TIPARP, TMEM100, TNNI3, WNT7B, XDH

Column: aaz5894_Table_S4.xlsx-vasculogenesis_genes-downregu-Matrigel_RGDS-downregulated_gene_to_vasculogenesis
Caption: aaz5894_Table_S4.xlsx
Genes (36): ADM, AMOT, BRPF1, CCM2, CD34, CITED2, CTNNB1, ENG, EPHA2, FGFR1, FOXF1, FOXM1, FZD4, GATA4, GJC1, HDAC7, HEY2, KDR, MYO1E, NRP1, PAXIP1, PBRM1, PTK2, RAPGEF2, RTN4, SMARCA4, SOX17, SOX18, SPRED1, TGFB1, TGFBR2, TIE1, TIPARP, WARS2, WT1, ZFPM2

Column: aaz5894_Table_S4.xlsx-vasculogenesis_genes-downregu-overlapped_downregulated_gene_to_vasculogenesis
Caption: aaz5894_Table_S4.xlsx
Genes (22): ADM, BRPF1, CD34, CITED2, ENG, EPHA2, FGFR1, FOXM1, FZD4, GATA4, GJC1, HDAC7, KDR, MYO1E, NRP1, PAXIP1, RTN4, SMARCA4, SOX17, SOX18, TGFBR2, TIPARP

Column: aaz5894_Table_S4.xlsx-positive_regul_vascu_d-upregu-α1_RGDS-upregulated_gene_to_positive_regulation_of_vasculature_development
Caption: aaz5894_Table_S4.xlsx
Genes (92): ACVRL1, ADAM12, ADD1, AGGF1, AKT3, APLNR, AQP1, ASB4, BMPER, BRCA1, BTG1, C3, C3AR1, CCL11, CCL5, CD40, CDH5, CEACAM1, CFLAR, CIB1, CMA1, CTH, CTSH, CX3CL1, CX3CR1, CYSLTR2, ECM1, EFNB2, EMC10, EPHB4, ERAP1, ETS1, FGF1, FGF2, FLT1, FOXC2, GPER1, GRN, HGF, HIF1A, HSPB1, HSPB6, HYAL1, IGF2, IL10, IL1A, IL1B, ISL1, ITGA5, ITGAX, ITGB1, ITGB2, ITGB3, JUP, KIT, LGALS3, LRG1, MAP3K3, MDK, MMP9, NOTCH4, NR2E1, NTRK1, PIK3C2A, PPP1R16B, PRKD2, PTGIS, PTK2B, PXN, RAMP2, RAP1A, RAPGEF2, RHOJ, RRAS, SERPINE1, SMAD1, SMOC2, SOD2, SP1, SRPX2, STAT3, STIM1, TBXA2R, TEK, TIE1, TLR3, TNFRSF1A, UTS2, VASH2, VEGFB, VEGFC, ZC3H12A

Column: aaz5894_Table_S4.xlsx-positive_regul_vascu_d-upregu-Matrigel_RGDS-upregulated_gene_to_positive_regulation_of_vasculature_development
Caption: aaz5894_Table_S4.xlsx
Genes (76): ACVRL1, ADAM12, ADD1, AGGF1, ANXA1, ANXA3, APLNR, AQP1, BMPER, BRCA1, BTG1, C3, CCBE1, CCL5, CDH5, CEACAM1, CFLAR, CHRNA7, CTH, CTSH, CX3CL1, CXCR2, CYSLTR2, DLL1, ECM1, EFNB2, EGR1, EPHB4, ERAP1, FGF2, FOXC2, GATA6, HGF, HSPB1, HYAL1, IGF2, IL10, IL1A, ISL1, ITGAX, ITGB1, ITGB2, ITGB8, KLF4, LGALS3, LRG1, MDK, MTDH, NOS3, NOTCH1, NOTCH4, NTRK1, PAK4, PDCD6, PDGFD, PLCG1, PLK2, PPP1R16B, PRKCA, PRKD1, PTGIS, PTGS2, RAMP2, RAP1A, RAPGEF3, RHOJ, RRAS, SOD2, SP1, SRPX2, STIM1, TEK, TMEM100, VEGFA, VEGFC, ZC3H12A

Column: aaz5894_Table_S4.xlsx-positive_regul_vascu_d-upregu-overlapped_upregulated_gene_to_positive_regulation_of_vasculature_development
Caption: aaz5894_Table_S4.xlsx
Genes (52): ACVRL1, ADAM12, ADD1, AGGF1, APLNR, AQP1, BMPER, BRCA1, BTG1, C3, CCL5, CDH5, CEACAM1, CFLAR, CTH, CTSH, CX3CL1, CYSLTR2, ECM1, EFNB2, EPHB4, ERAP1, FGF2, FOXC2, HGF, HSPB1, HYAL1, IGF2, IL10, IL1A, ISL1, ITGAX, ITGB1, ITGB2, LGALS3, LRG1, MDK, NOTCH4, NTRK1, PPP1R16B, PTGIS, RAMP2, RAP1A, RHOJ, RRAS, SOD2, SP1, SRPX2, STIM1, TEK, VEGFC, ZC3H12A

Column: aaz5894_Table_S4.xlsx-positive_regul_vascu_d-downre-α1_RGDS-downregulated_gene_to_positive_regulation_of_vasculature_development
Caption: aaz5894_Table_S4.xlsx
Genes (86): ABL1, ADM, ADM2, AGO2, ANGPT2, ANGPT4, ANGPTL3, ANXA1, ANXA3, C5AR1, CAMP, CCBE1, CCL24, CD34, CELA1, CHRNA7, CXCR3, CXCR4, CYBB, CYP1B1, CYSLTR1, DDAH1, DLL1, EGR1, ENG, EPHA1, F3, FGF18, GAB1, GATA2, GATA4, GATA6, GHRL, GHSR, GREM1, HDAC7, HDAC9, HIPK2, HK2, HMGA2, HMGB1, HMOX1, ITGB8, JAK1, JMJD8, KDR, KLF4, MTDH, MYOCD, NFE2L2, NODAL, NOS3, NRAS, NRP1, PAK4, PDCD6, PDCL3, PDGFB, PDGFD, PDPK1, PGF, PKM, PLCG1, PLK2, PRKCA, PRKCB, PRKD1, PTGS2, RAPGEF3, RHOB, RTN4, RUNX1, S100A1, SASH1, SEMA5A, SERPINB7, SHH, SIRT1, SIRT6, SPHK1, TGFBR2, THBS1, TMEM100, VEGFA, WNT5A, XBP1

Column: aaz5894_Table_S4.xlsx-positive_regul_vascu_d-downre-Matrigel_RGDS-downregulated_gene_to_positive_regulation_of_vasculature_development
Caption: aaz5894_Table_S4.xlsx
Genes (74): ABL1, ADM, ADM2, AKT3, ANGPT2, C5AR1, CD34, CD40, CIB1, CXCR4, CYP1B1, DDAH1, ENG, EPHA1, ETS1, F3, FLT1, GAB1, GATA2, GATA4, GREM1, GRN, HDAC7, HDAC9, HIF1A, HIPK2, HK2, HMGA2, HMGB1, HMOX1, HSPB6, ITGA5, ITGB3, JAK1, JMJD8, JUP, KDR, KIT, MAP3K3, MMP9, NFE2L2, NRAS, NRP1, PDCL3, PDGFB, PDPK1, PGF, PIK3C2A, PRKCB, PRKD2, PTK2B, PXN, RAPGEF2, RHOB, RTN4, RUNX1, SASH1, SEMA5A, SERPINE1, SIRT1, SIRT6, SMAD1, SPHK1, STAT3, TBXA2R, TGFBR2, THBS1, TIE1, TLR3, TNFRSF1A, VASH2, VEGFB, WNT5A, XBP1

Column: aaz5894_Table_S4.xlsx-positive_regul_vascu_d-downre-overlapped_downregulated_gene_to_positive_regulation_of_vasculature_development
Caption: aaz5894_Table_S4.xlsx
Genes (46): ABL1, ADM, ADM2, ANGPT2, C5AR1, CD34, CXCR4, CYP1B1, DDAH1, ENG, EPHA1, F3, GAB1, GATA2, GATA4, GREM1, HDAC7, HDAC9, HIPK2, HK2, HMGA2, HMGB1, HMOX1, JAK1, JMJD8, KDR, NFE2L2, NRAS, NRP1, PDCL3, PDGFB, PDPK1, PGF, PRKCB, RHOB, RTN4, RUNX1, SASH1, SEMA5A, SIRT1, SIRT6, SPHK1, TGFBR2, THBS1, WNT5A, XBP1
